Paper: PMC6693420
Source: Rummagene, which extracts columns of genes from supplementary tables. Genes are given as human symbols even where the study used another organism, and not in the table's order.

Column: fmolb-06-00065.nxml--RBP
Caption: 2016; Jiang et al., 2017. All RBPs and their CRC-related features are listed in **Table 1**  A summary of all CRC-related RBPs reviewed in this work: miRNAs control and their clinical relevanceLIN28MSIELAVL1QKIRBM3CELF1IGF2BPsESRP1TTPhnRNPsTIA1KHDRBS1CPEB4CSDE1
Genes (10): RBM3, ELAVL1, QKI, TIA1, CELF1, CSDE1, LIN28A, CPEB4, KHDRBS1, ESRP1

Column: Table_1.XLSX-sheet_1-Supplementary_Table_1_Number_of_targets_shared_by_the_18_RBPs_found_in_POSTAR2_database
Caption: 21578 RNAs, while KHDRBS1 interacts with 962. A post-hoc analysis revealed 63 common targets (**Supplementary Table 1**)  Click here for additional data file
Genes (60): CHD9, SETD5, SCAF11, TMEM245, IGF2BP3, ASH1L, LARP1, PRKCA, XPO1, ADK, AGFG1, PRH1, UBR3, ZNF638, NCAPD3, TTC17, PKP4, ARL15, IMMP2L, PRR4, ZCCHC7, MOB1B, PTBP2, LRPPRC, FAF1, ANKRD17, SENP6, MECP2, FMC1-LUC7L2, PAN3, CDC42BPA, AGAP1, IGF2BP2, HS2ST1, LRRC8D, IARS1, ETNK1, MTHFD1L, SND1, WDR33, KPNB1, MSI2, PHKB, PHF10, UBE3C, E2F3, STAG2, CDK6, EPB41, TBL1X, LRBA, RAB7A, ELOVL6, AKAP11, CHCHD3, LCORL, CLASP1, LUC7L2, NFIA, RHEB

Column: Table_1.XLSX-sheet_1-Unnamed_1
Caption: 21578 RNAs, while KHDRBS1 interacts with 962. A post-hoc analysis revealed 63 common targets (**Supplementary Table 1**)  Click here for additional data file
Genes (61): PRKCA, PHKB, FAF1, AKAP11, TMEM245, PTBP2, RAB7A, LRPPRC, AGFG1, STAG2, ADK, ELOVL6, PKP4, PAN3, IARS1, ZCCHC7, MECP2, NFIA, ASH1L, WDR33, TTC17, UBR3, TAS2R14, PHF10, LARP1, XPO1, CLASP1, CDC42BPA, E2F3, ETNK1, CHD9, ZNF638, EPB41, PRH1, FMC1-LUC7L2, MSI2, SETD5, ANKRD17, IGF2BP3, LRRC8D, LCORL, MOB1B, CHCHD3, AGAP1, MTHFD1L, IGF2BP2, NCAPD3, RHEB, SND1, KPNB1, CDK6, LUC7L2, SCAF11, UBE3C, LRBA, TBL1X, PRR4, IMMP2L, HS2ST1, SENP6, ARL15
